Paper: PMC4741763
Source: Rummagene, which extracts columns of genes from supplementary tables. Genes are given as human symbols even where the study used another organism, and not in the table's order.

Column: oncotarget-06-33253-s005.docx-0-Genes
Caption: overexpressed genes in invasive cancer cell lines (Figure 1E) (For the whole list see **Supplementary Table S7**)
Genes (68): ADM, ANXA2, ARAP3, ASAP2, AXL, C11orf68, CAPN2, CAV2, CCN1, CD44, CD59, CHST7, CORO1C, DNAJB6, DRAP1, EGFR, EHD4, EMP1, ETS1, EXT1, FEZ2, FHL2, FJX1, FLNC, FOSL1, FXYD5, G0S2, GNG12, GSTP1, HMGA1, HPCAL1, ITGA3, LAMC2, LARP6, MPRIP, MYEOV, NIBAN1, NRP1, NT5E, PKIA, PLAT, PLAUR, PLEC, PLEK2, PPP1R18, PRDM8, PXDN, RAB34, RAC2, RAI14, RIN2, S100A16, S100A6, SGCE, SHISA2, SORBS3, SRGN, STX1A, TAGLN2, TAP2, TICAM2, TMEM156, TSPAN5, VCL, VEGFC, VIM, ZNF22, ZNF532

Column: oncotarget-06-33253-s004.xlsx-Sheet1-Table_S6
Caption: in invasive PC3 prostate cancer cell lines and are overexpressed in invasive prostate cancer (**Supplementary Table S6**)
Genes (1419): AARS1, ABCA12, ABCA7, ABCC5, ABCG4, ABHD3, ABHD5, ABHD6, ABHD8, ABI2, ABL2, ABTB2, ACAP2, ACAP3, ACKR3, ACOT7, ACSM1, ACSM5, ACTR6, ACY3, ADAM11, ADAMTS12, ADAMTSL2, ADAR, ADCY1, ADCY9, ADD2, ADGRB2, ADGRL1, ADGRV1, ADM, ADORA3, ADRA2A, AFDN, AGPAT2, AHCTF1, AHCYL1, AHRR, AHSG, AIP, AK7, AKAP10, ALCAM, ALDOA, ALDOB, ALK, ALOX15, ALPG, ALS2, ALS2CL, AMH, AMMECR1, ANK1, ANKFN1, ANKIB1, ANKRD11, ANLN, ANO10, ANO2, ANO9, ANOS1, AP1S2, AP3B2, APBB2, APC2, APLN, APOBEC3B, APOBEC3G, APOC1, APOE, APOLD1, ARB2A, ARHGAP21, ARHGDIG, ARHGEF2, ARL4C, ARNT, ARRDC2, ARTN, ASAP1, ASB9, ASCL1, ASPM, ATAD3A, ATAD3C, ATF7IP, ATG4D, ATOH7, ATOH8, ATP11A, ATP13A2, ATP2A2, ATP2A3, ATP5MC1, ATP6V1B1, ATP8B2, ATRNL1, B3GALT6, B3GNT2, B3GNT5, B3GNT7, B4GALNT1, B4GALT2, B9D1, BAHCC1, BAIAP3, BAK1, BAMBI, BBC3, BBLN, BBOX1, BCAT2, BCL2L11, BCL6, BCL6B, BCL7A, BCOR, BEND7, BEST3, BEX2, BEX3, BGN, BICC1, BICDL1, BLK, BLMH, BMAL2, BMP6, BMP7, BMP8B, BNIP3, BRD2, BRSK1, BTBD7, BUB1, BUB1B, C11orf86, C12orf42, C14orf180, C14orf93, C15orf62, C16orf89, C1orf226, C2CD4C, C3orf52, C6orf118, C6orf62, C7orf57, CA5A, CABLES1, CACNA1B, CACNB1, CACNB3, CACNG6, CACNG8, CALCB, CAMK1D, CAMKK2, CAMP, CAMSAP1, CAMTA1, CAPN12, CAPN15, CASR, CBARP, CBFA2T2, CBLN1, CBLN3, CBX2, CBX4, CBX5, CBX8, CC2D1B, CCDC137, CCDC142, CCDC28B, CCDC33, CCDC40, CCDC57, CCDC61, CCDC62, CCDC85C, CCDC88A, CCDC88C, CCDC93, CCHCR1, CCL28, CCNF, CCNL1, CCNO, CCNP, CD163L1, CD36, CDC20, CDC25B, CDC6, CDCP1, CDH23, CDH24, CDH6, CDK11A, CDK5R1, CDK5R2, CDKAL1, CDKN1A, CDKN1C, CDKN2C, CDYL, CECR2, CELSR2, CEMIP2, CENPA, CEP135, CEP295, CEP350, CEP55, CEP70, CEPT1, CFAP20DC, CFAP53, CFAP65, CFDP1, CFLAR, CGB8, CHAF1B, CHD4, CHMP7, CHRNA9, CHRNB2, CHST11, CHST12, CHST13, CILP2, CIMIP5, CIT, CIZ1, CLCN4, CLDN15, CLEC14A, CLEC16A, CLIP1, CLMN, CLNK, CLOCK, CLSTN2, CLTRN, CLYBL, CMIP, CNKSR3, CNTN2, CNTN4, CNTNAP5, COASY, COG8, COL1A1, CORO1C, CORO7, COTL1, COX19, COXFA4L2, CPLX1, CPLX2, CPNE7, CPT1C, CRABP1, CRHR1, CRIP1, CRIP2, CRMP1, CRYBA2, CSF1, CSMD1, CSMD2, CSNK1E, CSNK1G1, CSNK1G2, CSPG5, CSTPP1, CTHRC1, CTNNA1, CTNNAL1, CTTN, CUL2, CXXC5, CYFIP2, CYP1A1, CYP26A1, CYP2C9, CYP46A1, CYTH3, DAAM1, DAGLA, DCAF5, DCK, DDC, DDX54, DEGS2, DENND5B, DGKA, DGLUCY, DIPK1B, DIRAS2, DLC1, DLG4, DLGAP1, DLGAP4, DLL3, DLL4, DLX4, DMWD, DNAAF8, DNAH10, DNAH2, DNAH8, DNAJC1, DNAJC22, DNAJC4, DNER, DNMT3A, DNMT3B, DOC2A, DOCK3, DOCK6, DOCK9, DPF3, DPYSL5, DRAP1, DRC10, DSCAML1, DTNA, DTNB, DTYMK, DUSP15, DUSP7, DUSP9, DVL1, DVL3, DYNC1H1, DYRK2, DZIP1L, E2F7, E2F8, EBF2, EBF3, EDA, EDC3, EFHD2, EFNA2, EFNB1, EFR3B, EHBP1, EHD1, EIF4G1, ELAVL2, ELFN1, ELOVL5, EML2, EN1, EN2, ENC1, ENO1, ENO3, ENSA, EP400, EPB41L5, EPHB2, EPOR, ERAL1, ERICH1, ERICH5, ERO1B, ESPN, ESYT3, ETV2, ETV6, ETV7, EVL, EXD3, EXOC4, EXOC6B, EXOC8, EXTL3, EZH2, F11R, F7, FAAP20, FAAP24, FADS3, FAM124B, FAM131A, FAM161A, FAM167B, FAM193B, FAM241B, FAM24B, FAM43A, FAM53A, FAM53B, FAM78B, FAM81A, FANCC, FANCE, FARS2, FASTK, FBN3, FBXL16, FBXL19, FBXO42, FBXO43, FBXO44, FCHSD2, FDPS, FFAR3, FGD1, FGF11, FGFR1, FGFRL1, FHAD1, FHIP1A, FIBCD1, FIBP, FLT4, FMNL1, FN3K, FNDC3B, FNIP1, FOXK2, FOXN4, FRAS1, FRZB, FSCN1, FSIP1, FSTL5, FUBP3, FUT3, FZD2, FZD8, FZR1, G6PD, GAL3ST2, GALE, GALNT2, GALNT6, GALNT9, GAP43, GATAD2A, GATAD2B, GC, GCHFR, GCK, GCNT3, GDF5, GDPD3, GDPD5, GFI1, GGA2, GINS2, GJC1, GLYATL2, GNAS, GNB5, GNL1, GNPDA1, GP2, GPC2, GPNMB, GPR153, GPR173, GPR19, GPR3, GPR39, GPRC5B, GPSM2, GRAMD4, GRAP, GRAPL, GRB10, GRB14, GRB7, GREB1L, GRIK4, GRIPAP1, GRK4, GRM8, GSC, GTPBP2, GUCA2A, H2AC8, H2BC12, H3C4, H3C7, HABP4, HACD3, HAPLN1, HAPSTR1, HAUS3, HBB, HBD, HBEGF, HBG1, HBG2, HCN3, HDDC3, HECW2, HEMK1, HES6, HEY2, HGS, HJURP, HK2, HLX, HMGA1, HMOX2, HOMER1, HOMER3, HOXA1, HOXA3, HOXA4, HOXB2, HOXB3, HOXB4, HOXB5, HOXB6, HOXB7, HOXB9, HOXC10, HOXC11, HOXC4, HOXC5, HPCA, HPCAL1, HPCAL4, HRAS, HSD17B14, HSP90AA1, HSPA1B, HSPA1L, HSPA4, HTATIP2, HTR2C, HTR7, HTT, HYCC1, IBSP, ICE1, ICOSLG, IFI27L2, IGF2, IGF2BP3, IGF2R, IGFBP5, IGSF21, IL1RAP, IL23A, IL33R, INF2, INPP5E, INSR, INSYN2A, IPMK, IQCC, IQSEC2, IRF2BP2, IRX2, ITGA2B, ITGB4, ITPR3, ITPRIPL2, JADE2, JAK3, KAT2A, KCNAB2, KCNH3, KCNH4, KCNIP4, KCNJ12, KCNK12, KCNK5, KCNS3, KCTD1, KCTD15, KCTD17, KDM2B, KHDC4, KHDRBS2, KHDRBS3, KHK, KIAA0040, KIF21B, KIF25, KIF3A, KIFC1, KISS1R, KLC1, KLC2, KLF12, KLF13, KLHDC7A, KLHL24, KLHL25, KLHL8, KNOP1, KNTC1, KPTN, KRAS, KRT80, KRTAP19-1, KRTCAP2, KSR1, L3MBTL4, LAMA1, LAMP3, LARP1, LARP1B, LARP6, LASP1, LAT2, LEF1, LEMD2, LGI2, LHX2, LHX9, LIMD1, LIMK1, LIN7A, LMO3, LMTK1, LMTK2, LNX2, LONRF1, LOXL2, LPCAT1, LPGAT1, LPIN1, LPL, LRFN4, LRP2, LRP4, LRRC31, LRRC32, LRRC61, LRRC8B, LRRC8C, LRWD1, LUC7L3, LYN, LZTS1, MACF1, MAFB, MAFG, MAGIX, MAL2, MAMSTR, MAP1B, MAP2, MAP3K13, MAP3K9, MAP4K4, MAP6D1, MAPK12, MAPK13, MAPK15, MAPK7, MAPT, MARK1, MARK2, MARK3, MARK4, MAST2, MAST3, MATN2, MBTD1, MC2R, MCF2L, MCM3, MCM6, MCTP1, MCUB, MDGA1, MDH1B, MEAK7, MED12L, MED13L, MED25, MED27, MED9, MEF2D, MEGF11, MEGF9, MELTF, MEST, METRN, MFHAS1, MFSD2A, MGAT4A, MGAT4B, MGAT5, MGAT5B, MIA, MICAL2, MICB, MIER2, MIOX, MLLT11, MLLT3, MLLT6, MLXIP, MMD, MMP12, MMP25, MNX1, MOCS1, MOSMO, MPG, MPP3, MREG, MRPL3, MRPL57, MRPS14, MRTFA, MRTFB, MS4A8, MSH6, MSI2, MSL3, MST1R, MSX1, MTCP1, MTSS1, MTUS2, MUC1, MUS81, MVK, MYBL2, MYCL, MYEF2, MYEOV, MYH14, MYH15, MYO10, MYO1B, MYO1C, MYO1D, MYPOP, MYT1, NACA, NACC2, NADK, NADSYN1, NALF2, NANOS1, NAP1L4, NAPB, NAT14, NAV1, NAV2, NCAM2, NCAPG2, NCAPH, NCK1, NDUFA10, NDUFB4, NEBL, NEDD1, NEK11, NEMP2, NEXMIF, NF1, NFATC2, NFATC4, NIN, NLK, NLRP1, NMNAT3, NMT1, NMU, NOCT, NOD1, NOL10, NOL4, NOTCH3, NOTCH4, NPAS3, NPC1, NPEPPS, NPM2, NPW, NR1D1, NR2C1, NRF1, NRM, NRXN1, NRXN3, NSD1, NSD3, NT5DC3, NTM, NTRK2, NUCB2, NUSAP1, NXNL1, NXPH4, OCA2, OCLN, ODAPH, OFD1, OIP5, ONECUT2, ORAI2, OSBP2, OSBPL1A, OSBPL3, OTULINL, P4HA2, PACSIN1, PADI2, PAFAH1B1, PAFAH1B3, PANK4, PAPPA, PAQR5, PARP1, PARP14, PATJ, PATL1, PAWR, PAX5, PAX6, PAX9, PCDH17, PCDHA10, PCK1, PCYT1B, PDCD6, PDE4C, PDE4DIP, PDGFB, PDGFRA, PDHA1, PDIA2, PDLIM2, PDPK1, PDXK, PDZD4, PDZD8, PEG10, PELI2, PFDN2, PFKFB2, PGAM2, PGAP1, PGF, PGLS, PHACTR1, PHC2, PHF19, PHF21A, PHIP, PHLDA1, PHLPP1, PHOX2B, PHTF2, PIAS2, PIF1, PIGL, PIGX, PIK3CA, PIK3CD, PIK3R5, PIM3, PINX1, PIP, PIP4K2A, PIP5KL1, PIPOX, PITPNM1, PKD1, PLA2G3, PLAC1, PLCH1, PLD1, PLEKHA7, PLEKHG2, PLEKHG4B, PLEKHH2, PLEKHH3, PLIN5, PLOD1, PLOD3, PLPBP, PLXDC1, PLXNA2, PLXNA3, PLXNA4, PLXNB1, PNMA3, PNPLA2, PODXL, POLE2, POLG, POLK, POLR3K, POMC, POMT2, POPDC3, POU2F2, POU3F2, PPDPF, PPFIA2, PPIL6, PPM1L, PPP1R16B, PPP1R3E, PPP1R3F, PPP1R9B, PPP2R2C, PPP2R5C, PPP4R4, PPTC7, PRELID1, PRELID2, PRKAA2, PRKCA, PRKCE, PRKCG, PRLR, PROC, PRORP, PROSER3, PRPF40B, PRPSAP1, PRR18, PRR7, PRSS3, PRUNE1, PSMB2, PSMB7, PSMD4, PSMG3, PSPH, PTK2, PTK6, PTP4A1, PTPRG, PTPRH, PTPRT, PTTG1, PVALB, PXK, QSER1, QTRT2, RAB11FIP1, RAB11FIP3, RAB11FIP4, RAB15, RAB21, RAB24, RAB29, RAB39B, RAB3A, RAB3IP, RAB40C, RAB6B, RAD18, RADIL, RALA, RALGPS1, RALGPS2, RALYL, RAP1GDS1, RAPGEF1, RASAL1, RASAL2, RASGEF1B, RB1CC1, RBBP6, RBM33, RCOR2, RECQL5, REEP4, RELB, RELN, RENBP, RFX2, RFX6, RFXAP, RGL3, RGS14, RGS16, RGS17, RGS19, RGS3, RGS6, RHBDF2, RHPN1, RIBC2, RIMKLB, RIMS3, RIMS4, RIPPLY3, RIT1, RITA1, RNF11, RNF145, RNF157, RNF168, RNF182, RNF19A, RORA, RPAP1, RPL26L1, RPL30, RPP25, RRAGD, RRM2, RTBDN, RTN4R, RUFY1, RUNDC3A, RUNX1, RUNX3, RUVBL1, RXYLT1, RYBP, RYR2, S100A14, S1PR2, S1PR4, SAMD10, SAMD4B, SAP30BP, SARM1, SAXO5, SCARA5, SCD5, SCML2, SCN8A, SCN9A, SCNN1B, SCNN1G, SDCBP, SDCBP2, SDF4, SDHA, SDK2, SDR16C5, SEC14L1, SEMA4C, SEMA5B, SEMA6B, SEMA6D, SERGEF, SESN2, SETD1A, SF3B3, SFXN5, SGPL1, SH2B2, SH2D2A, SH2D5, SH3BGRL3, SH3BP2, SH3BP4, SH3BP5, SH3GL3, SHISA2, SIM1, SIM2, SIPA1L1, SIPA1L2, SIRT7, SIX4, SIX5, SKA3, SKAP2, SKIC3, SLC11A1, SLC12A4, SLC12A5, SLC12A7, SLC12A8, SLC13A3, SLC15A1, SLC16A10, SLC16A3, SLC1A2, SLC1A4, SLC20A1, SLC25A13, SLC25A19, SLC25A22, SLC26A6, SLC27A3, SLC28A2, SLC29A2, SLC2A1, SLC2A13, SLC2A8, SLC2A9, SLC30A2, SLC30A3, SLC38A1, SLC38A10, SLC39A11, SLC41A1, SLC41A3, SLC44A1, SLC44A2, SLC44A5, SLC46A1, SLC4A11, SLC4A8, SLC5A3, SLC5A9, SLC60A1, SLC6A11, SLC6A20, SLC6A6, SLC75A1, SLC7A11, SLC7A5, SLC9A5, SLC9A6, SLFN13, SMAD2, SMC3, SMG5, SMG7, SMURF1, SNCAIP, SNN, SNRNP25, SNRNP48, SNTG2, SNX24, SNX27, SNX29, SNX30, SNX32, SNX8, SOCS7, SORT1, SOX13, SOX2, SOX4, SP6, SPACA9, SPAG11B, SPAG17, SPAG4, SPATA16, SPATS2, SPC24, SPIB, SPINK2, SPINT2, SPIRE2, SPSB1, SPTAN1, SPTBN4, SQLE, SQSTM1, SRCAP, SRCIN1, SRGAP1, SRPK1, SRPK2, SRPRB, SRRM3, SSBP4, SSH2, SSNA1, ST14, ST3GAL1, ST3GAL2, ST3GAL4, ST6GALNAC3, ST6GALNAC6, ST8SIA2, STAG1, STAT5B, STAU2, STIM1, STK40, STMN4, STOML1, STON2, STOX1, STRN, STRN4, SULF2, SUSD2, SWAP70, SYN1, SYNE2, SYNGAP1, SYNGR3, SYNJ2, SYP, SYT17, SYT2, SYT4, SYT5, SYT8, SYTL3, TAGLN2, TAGLN3, TAL1, TAOK1, TBC1D10B, TBC1D16, TBC1D22B, TBC1D23, TBC1D25, TBC1D2B, TBCB, TBCD, TBKBP1, TBX15, TBX6, TCEA2, TCF15, TCF19, TCP1, TELO2, TENT5A, TET1, TFAP2B, TFAP4, TFE3, TGIF1, THAP3, THBS2, THRB, TIAM1, TIFA, TIPE1, TIPIN, TJP2, TK1, TLE5, TLE6, TLR6, TM4SF4, TMCC1, TMCC2, TMED7-TICAM2, TMEM145, TMEM150C, TMEM160, TMEM171, TMEM184A, TMEM200C, TMEM217, TMEM39A, TMEM41A, TMEM52, TMEM54, TMEM59L, TMEM61, TMEM63C, TMEM65, TMEM91, TMPO, TMPRSS11E, TMPRSS3, TMPRSS4, TMSB10, TMSB15B, TMT1B, TMTC3, TNFRSF18, TNXB, TOMM5, TOP1, TOX, TOX2, TOX3, TP53BP2, TP53I11, TP53TG3B, TPM3, TPPP, TPRA1, TRAF2, TRAF3, TRAF7, TRAPPC9, TREM1, TRIM14, TRIM27, TRIM46, TRIM52, TRIM62, TRIM9, TRIO, TRIT1, TRPM2, TRPM5, TSBP1, TSC22D2, TSGA10, TSHZ2, TSNARE1, TSPAN10, TSPAN12, TTBK1, TTC7A, TTF2, TTK, TTL, TTLL5, TTLL6, TTYH2, TTYH3, TUBA1B, TUBA1C, TUBB2A, TUBB3, TWF2, UACA, UAP1L1, UBA5, UBAC1, UBE2Q1, UBXN11, UCN, UCP2, UGT8, UHRF1, ULBP2, UMODL1, UNC13A, UNC13D, UNC5A, UNKL, UPP1, USP13, USP42, USP7, USP9X, VAC14, VANGL1, VAPA, VAX2, VCF2, VEZT, VGF, VGLL4, VHL, VOPP1, VPS13A, VPS13C, VPS53, VTI1A, VWA5B2, WASHC4, WBP2NL, WDR27, WDR47, WDR72, WDR76, WDR90, WHRN, WIZ, WNT11, WSB2, WWC3, XIRP1, XPO6, XRCC3, YARS2, YBX2, YOD1, YPEL2, ZACN, ZBBX, ZBTB1, ZBTB46, ZBTB7C, ZBTB8B, ZC3H3, ZDHHC11, ZFAT, ZFP36L1, ZFP82, ZFYVE28, ZIC2, ZIC3, ZIC5, ZMYND8, ZNF354A, ZNF354C, ZNF362, ZNF367, ZNF385A, ZNF394, ZNF462, ZNF467, ZNF488, ZNF496, ZNF536, ZNF541, ZNF585A, ZNF607, ZNF630, ZNF682, ZNF703, ZNF707, ZNF710, ZNF711, ZNF75A, ZNF793, ZNF844, ZNHIT1, ZNRF1, ZNRF2, ZRSR2, ZSCAN22

Column: oncotarget-06-33253-s004.xlsx-Sheet1-Unnamed_1
Caption: in invasive PC3 prostate cancer cell lines and are overexpressed in invasive prostate cancer (**Supplementary Table S6**)
Genes (197): ACSL4, ADAM19, ADGRF5, ADORA3, AEBP1, AKR1B1, ALOX5, ANGPTL2, ANKRD6, ANXA1, ASPN, ATP10D, AXL, BGN, C1QA, C1QB, C1R, C1S, C3AR1, CALD1, CAVIN1, CAVIN3, CCN1, CCN2, CCN4, CCND2, CCR1, CD163, CD53, CD74, CDH11, CELF2, CEMIP, CFH, CH25H, CILP, CLEC11A, CLEC2B, CLEC4A, CLEC7A, COL14A1, COL4A1, COL4A2, COL5A2, COL6A2, COLEC12, COMP, COPZ2, CPA3, CPQ, CRISPLD2, CSF2RB, CTSK, CTSS, DAB2, DNM3, EDNRA, EFEMP2, ELK3, EMP1, EMP3, ENPEP, ENTPD1, ERG, ESM1, ETV5, EVI2A, FAS, FBLN2, FBN1, FCGR2A, FCGR3B, FLI1, FN1, FSTL1, FTL, FXYD5, FYN, FZD2, GAS1, GBP1, GEM, GFPT2, GIMAP4, GIMAP6, GLIPR1, GLRX, GPR65, GPX7, HCLS1, HLA-DMA, HLA-DPA1, HLA-DPB1, HLA-DQA1, HLA-DQB2, HLA-DRA, HLA-DRB1, IGFBP3, IGFBP7, IL18, INHBA, IRF8, ISLR, JAM3, JCAD, KCND2, KCTD12, KDR, LAMA4, LAMC1, LCP2, LDB2, LDLRAD4, LGALS1, LMO2, LOX, LOXL1, LOXL2, LPXN, LRRC15, LY96, LYN, MAF, MAFB, MAP4K4, MEF2C, MEIS2, MFAP2, MICAL2, MME, MMP1, MMP13, MMP2, MRC2, MS4A6A, MSN, MSR1, MYL9, NBL1, NDN, NNMT, OLFML1, OLFML2B, OLFML3, PAM, PARVA, PDGFRA, PDGFRB, PDLIM2, PLAU, PLAUR, PLCG2, PLS3, PLXDC1, PRNP, PROS1, PRRX1, PTPRM, RARRES2, RASSF2, RNASE6, ROBO1, S100A4, SEPTIN11, SERPINE2, SERPINF1, SERPING1, SGCB, SGCD, SHOX2, SLAMF8, SLC16A3, SLC2A3, SLC7A7, SNAI2, SPARC, SPARCL1, SPON1, SPON2, SRPX2, SSPN, ST3GAL6, SULF1, TACC1, TCF4, TGFB1I1, TGM2, THBS2, THY1, TIMP3, TMEFF1, TNFAIP6, TRIM22, TWIST1, TYROBP, WWTR1, ZFPM2

Column: oncotarget-06-33253-s004.xlsx-Sheet1-Unnamed_2
Caption: in invasive PC3 prostate cancer cell lines and are overexpressed in invasive prostate cancer (**Supplementary Table S6**)
Genes (361): ABCC2, ABCG1, ABHD10, ABHD3, ACACA, ACHE, ADAMTSL3, ADD3, ADGRG2, ADORA3, ADRA2B, AFF2, AGBL1, AHCYL2, AHNAK, AIRIM, AJAP1, AKR7L, ALDOA, AMPD3, ANO1, ANO6, ARF1, ARHGEF10, ARL16, ASRGL1, ATP10A, BACH1, BATF, BCL2L11, BEND2, BHMT, BLNK, BMP6, BMS1, BOLA1, BRF1, BRSK2, C15orf40, C1orf122, C9orf152, CA5B, CABYR, CACNB2, CALN1, CBFA2T3, CDCA8, CDCP1, CDH26, CDRT4, CFAP251, CHDH, CHID1, CIART, CLCF1, CLCN4, CLK4, CMTM1, COIL, COQ3, CPNE1, CRISPLD2, CRYM, CSGALNACT1, CSTPP1, CT55, CT83, CXXC5, CYP11B2, CYP7B1, DDAH1, DDX31, DGKG, DLG2, DLG4, DLGAP2, DMD, DNAH7, DNAI2, DNAJB2, DNM3, DUSP4, EEPD1, EIF4G1, ELSPBP1, ENPP4, ENSA, EPS8L3, ESM1, EVC2, FAABTP, FABP1, FAM110B, FCRL3, FDX2, FFAR2, FGD4, FN3K, FOXN3, FSCN2, GAL, GAS7, GFRA1, GNAI2, GNAS, GNB3, GNG4, GPC1, GPM6B, GPR146, GPR39, GPX1, GRIN3B, GRM8, H2BW1, H2BW2, HDGF, HIVEP2, HNF4A, HNRNPH3, HRAS, HRH2, HTR3A, HYAL3, ICAM1, IL12B, INHBB, IPO7, ISX, ITGB2, ITIH1, JMJD8, JPH3, KASH5, KCNA7, KCNJ9, KCNS1, KHK, KLK11, KLK4, KLK6, KRT5, KRTAP10-1, KRTAP10-11, KRTAP12-1, KRTAP12-3, LAGE3, LAIR1, LARP4, LBX2, LDHC, LHB, LIFR, LILRA1, LILRA4, LILRA5, LIMS2, LOXL1, LPAR2, LRRC56, LRTM2, LSP1, MAF, MAFK, MAGEA1, MAPRE1, MBD1, MBL2, MC5R, MCF2L2, MCM6, MCTP2, MEST, MGST1, MID1, MKRN3, MMP14, MNX1, MPDU1, MPPED1, MRC2, MRGPRE, MRI1, MUC16, MYH3, MYLK4, MYO5B, MYOM2, MYT1, MYT1L, NADSYN1, NCAM1, NDN, NDUFAF1, NDUFC2, NEIL3, NEK6, NFKBIZ, NGEF, NHLRC1, NLRP3, NLRP5, NMNAT2, NOAZFP, NOS1AP, NOX5, NR5A1, NRG1, NRG3, NTF3, NTNG2, NUDT11, NUP50, OR10AG1, OR10G4, OR10G8, OR10H5, OR2T5, OR2W3, OR2Y1, OR5A1, OR5D18, OR6K3, OR6K6, OR6X1, OR7G3, OR8S1, OR9A2, PALLD, PALMD, PAPLN, PDHA2, PDPN, PEG10, PEX14, PGCKA1, PGK2, PHACTR3, PHETA2, PIP5K1B, PKNOX2, PLEC, PLK1, PMEPA1, POLR1B, POU3F3, PPARG, PPIG, PRAME, PRKCQ, PRR18, PRRC2A, PSMG3, PTCHD4, PTPRE, RASAL2, RASSF5, RASSF8, RBFOX1, RBM24, REC114, RFPL2, RGS3, RHAG, RHOBTB1, RIOK1, RLIG1, RNASE4, RNF144A, RNF175, RNF32, RRBP1, RTL1, S100A10, S100A12, S100A13, S100A8, S100B, S1PR1, SCGB1D2, SDR16C5, SEC31B, SEMA4G, SERF2, SERINC4, SERPINA10, SERPINB5, SET, SGCE, SGK1, SGK2, SLAIN1, SLC16A1, SLC16A3, SLC25A19, SLC25A42, SLC29A2, SLC7A10, SLC8A1, SLC8A3, SMAD9, SMIM21, SNX15, SOX3, SPATA22, SPATC1L, SPATS2, SPSB1, SQOR, SRRM1, SSR1, SSX7, ST3GAL1, SULF2, SULT2A1, SYN3, SYNE4, SYTL2, TBATA, TCF7, TCP11L1, TECTB, TESMIN, TG, THBD, THEM4, THSD1, TM2D3, TMEM91, TMPRSS4, TMSB15B, TNFSF11, TPO, TRIM2, TRIM54, TRIM6-TRIM34, TRPM2, TSGA10, TTC33, TUB, TUBA1A, UBB, UBE2J2, UGT1A8, UNC79, USP44, VDR, VPS16, VPS9D1, WDR83OS, WFDC1, YBX2, YPEL5, YWHAZ, ZBED8L, ZC3H14, ZFAND1, ZNF276, ZNF423, ZNF595, ZNF718
